Paper: PMC13607540
Source: Rummagene, which extracts columns of genes from supplementary tables. Genes are given as human symbols even where the study used another organism, and not in the table's order.

Column: v1.xml-Table_3-Gene
Genes (7): FOXC1 GATA3 NOTCH1 RET SHH TBX18 TBX2
